Paper: PMC10868002
Gene lists read by software from the paper's tables and supplementary files (Rummagene). Names were converted to human gene symbols, whatever the organism studied; row order is not kept.

Column: 12936_2024_4877_MOESM2_ESM.xlsx-Sheet1-Supplemental_Table_1_The_subsets_of_genes_and_immune_cell_types_identified_from_the_ImmPort_database
Genes (767): FCN1, LTC4S, PGGHG, CDC5L, GFPT2, ARHGAP10, FOSB, RNF125, C3AR1, CCL3L1, CD37, GRIN1, CD4, IL17A, CDHR1, ARHGAP25, MNDA, CLEC10A, SIGLEC7, HDAC9, ADCY9, IL17RC, ITIH2, CRYBB1, SLC6A4, RAB1A, CYRIA, PQBP1, LDB3, NRP1, RDX, HAVCR1, HIGD1A, MICB, CD59, LAMP2, PTGDR2, FBXO30, CLEC4A, SFXN3, ASGR2, CSF2, MS4A6A, ENG, C1QB, ADGRE1, CD52, TAL1, AQP9, RGS1, RETNLB, FCRL6, ABHD3, KLRF1, FUT5, KIR2DL1, KIR2DL3, GZMM, CCL21, GZMH, SIGLEC6, GAB3, TRAT1, FES, CSF1, ITGAM, LMNB1, COL4A1, VNN2, REPS1, SP100, CSRP2, CSF2RA, DEPDC5, CCNA2, NFKBIA, PIK3IP1, RAB38, IGFBP5, NOS2, HSPA4, IL3RA, HIVEP2, CTSZ, CSE1L, TRAF1, PRSS23, DPP4, CD209, ST3GAL6, BTN3A2, ENC1, IGSF6, GMPR, KIR2DL2, CCL20, GSS, TREML1, GSTA4, SIGLEC1, HLA-DQA2, CASQ1, ADAMTS12, CTSD, CNR1, IKZF1, RAET1E, CTBS, KLF5, FN1, ESCO2, CARD8, AIF1, CSF1R, CAPG, ALDH3A2, VNN1, P2RY10, CD70, CMKLR1, LRRC32, TIGIT, GASK1B, NFATC2IP, FCGR2C, EIF4A1, FCRL4, MYL6B, IFT80, KLHL21, SIGLEC10, NUF2, ATP6V1B2, KRT86, GPSM3, ITGAL, FGF2, CD7, MAK, CA2, STAB1, GPR183, CD300LF, C2CD4A, GNG7, PDE4B, C1orf162, EMP1, CLEC9A, ICAM2, VIM, CD47, KIR2DS2, STEAP4, NAA16, IL26, PSAT1, CCL1, B3GALNT1, CD109, ELMOD3, AICDA, S100A9, ADGRE3, RPL37A, BCL2, ACTG1, CAVIN2, FOXP3, STAP1, DARS1, RRP12, RARA, IL18BP, COX7A2L, C1orf54, FCRLA, C1QC, PDPN, F13A1, GPR25, CCR2, ASGR1, FABP5, NRP2, RPS24, ATIC, GPR137B, MARCKSL1, LSP1, FADD, GDE1, CEACAM3, HVCN1, FURIN, TOX4, CD160, STAT5A, TNFRSF17, DDX55, MMP12, KLRG1, BCL11B, ZAP70, HEY1, CLEC1A, IDH3A, BRIP1, CREB3L4, NR4A3, ARL1, ANKRD22, NCR1, LRP1, BCL2L1, CDKN3, GREM2, KLRC1, INPP5F, PTGS2, GM2A, ALOX15, CRTC3, DACH1, ISM2, PLA2G4A, EIF3M, RBMS3, KIRREL3, MFAP3L, MPL, CTPS1, PTGS1, CHST12, ADAMTS3, ALDH1A2, BIRC3, UBA52, FSTL1, IL17F, CRTC2, THUMPD2, C5AR2, ABTB1, ITGB4, P2RX5, CD84, ITK, SPCS3, HDC, PDCD1, FCRL3, ADA2, SH2D6, CDC7, ELMO2, ACP5, CFLAR, FOSL1, ATP10D, ANXA5, ENTPD5, WIPF1, ICAM3, CD63, CXCR1, SETD7, LCORL, NCF1, LAIR2, ATM, FCGR1A, RUNX2, HK3, FCER1G, TREM2, STAT5B, SIT1, BASP1, SKAP1, GPX1, ALDH9A1, GIPR, WNT5B, CLCN5, PRDX1, ZEB2, CD1D, GPT2, TNFRSF11A, ADAM8, ATP6V1A, SAMSN1, ITGA4, CSTA, CCL23, CMA1, CFP, MSRB1, CAPZA1, PDIA4, P2RY14, CLIC3, IL32, LCK, KIF11, ACTR3, B3GAT1, OFD1, CDK5R1, PORCN, MRC1, LGALS1, LAMC1, TYRO3, DNAJC12, CPM, SPIB, HSPB6, XRCC6, PSAP, IL2RB, APOBEC3A, CD151, NOTCH3, MYC, TRIB2, CALD1, CD27, KLHL7, UQCRB, CEBPA, SIRPA, RAE1, SCG2, CHRM3, PELO, ANK1, CREB5, IL21R, ULBP1, HLA-DOB, AHCYL1, CD180, CSTB, PDGFRL, TIMM13, FCGR3A, EZH2, CD8A, ARHGAP15, FPR1, CCR7, SIGLEC8, TLR8, FRAT2, MARCO, ADAM28, FCGR2B, GZMA, CCR9, SLA, SOX5, CCL18, SEC14L1, TEX264, FASLG, GPR65, CFL1, IL4R, RHOA, BST2, S100A12, IL17RE, BST1, DDX17, FRMD4A, CD40, PILRA, CSF3R, BZW2, CLEC17A, HAL, MPZL1, CYP27A1, RYR1, ERBB3, SLC15A3, CCL5, SH3KBP1, GPR27, GPRC5C, PNOC, EVI5, MAPK7, GRB2, TNIP2, CD68, VCAM1, ZCCHC2, TPK1, CD53, KNTC1, CCDC88A, KIR2DS5, SELL, ITGA2B, IL12A, RTKN2, CCNA1, AHCYL2, CFHR3, AIM2, TLR9, RAB27B, GPR18, CD48, CXCR6, CASP5, NME8, ETS1, MGAM, DUSP6, IVNS1ABP, NOL11, CD2, HOXA1, EIF1, PNPLA6, RETREG1, EXO1, NCAM1, ITGB1, SMAD4, CREB1, DHFR, AKT3, SMCO4, HAPLN3, BTN2A2, IL34, LIPA, CLEC7A, IL17RA, L1CAM, COL23A1, FLT3LG, CDK5, RNASE2, STX4, CD69, AMT, ASB2, CNR2, CLTB, DYRK2, CPA3, MMP15, LONRF3, HLA-DPB1, CCL13, HRH1, PRC1, CD6, AXL, MOCOS, LIME1, CD300E, METTL21A, NKG7, DAPP1, PROK2, PTGES2, PARVG, EGR3, CAMTA1, CENPF, LGMN, CD96, SERTAD2, IFITM2, DOCK9, SDCBP, DGKH, FCRL1, RNF141, DPYD, GATA3, KIR2DS4, LILRA5, CYLD, UBASH3A, CTSG, CLEC4C, ZCRB1, DAPK1, IARS1, SAV1, CLIC2, SIK1, TNFRSF10C, NCOA4, CHST15, MDH1, FZD2, DAB2, MINPP1, SLC18A2, HLA-E, GABARAP, AQP3, PDCD1LG2, FCRL5, SLC25A37, SPP1, NTRK1, CD302, CD55, KIR3DL1, EXOC6, FUCA1, IRF1, ATP5MG, CDA, IL23A, FCAR, FTL, B3GALT2, BLK, UPK3A, COL5A3, PSMC4, MC5R, GATA2, CD33, LILRB5, CD101, CD19, CDC25C, C1GALT1C1, KIR2DS1, KRT80, SIRPG, IL1RN, CD86, OGT, ATP5F1A, KANK2, FST, HSPA6, GLS2, SELP, TAGAP, BMI1, ACAP1, TNFRSF1A, NEFL, S100A8, PTGIR, CSNK2A2, DBNL, PTGER2, SIGLEC14, SIGLEC5, TRAF3IP2, BBS12, ST8SIA4, HELLS, S100A4, IRAG2, AKR7A3, CLEC5A, PTRH2, ENPP1, UPP1, SORL1, SELE, METRNL, PKM, CBX6, CXCL1, TBX21, ACTN4, TXNIP, LRRC42, HNMT, RUBCN, ABCB1, CCL26, NDUFB9, IL17C, TOGARAM2, SLC7A7, MAN1B1, TRADD, RNASE3, IFI16, FKBP4, CDH3, TMED2, GEMIN6, LTK, RPS7, GATM, FERMT3, IL10RB, DLC1, PLEK, CD83, GZMK, GLUD1, ADRM1, NIBAN3, SLC35B3, BTNL8, FCRL2, CD14, HLA-DMB, C5orf15, PLAU, DUSP14, FFAR2, CD300LB, BCL6, SLAMF9, SYNM, PDE6C, ATP5F1B, MMP25, FCGR2A, KIR3DL2, RALB, CR2, CD38, RNF128, HS3ST1, FCGR3B, RCSD1, ABAT, ACADM, TNFAIP2, CDH2, CCL4, TREM1, CASP3, STAC, CTSS, CETN3, CYP27B1, MLST8, HDGFL2, TMPRSS3, ITGA9, TFEC, CXCR4, PKD2L2, MS4A1, TMBIM6, KRT23, DUSP2, DAXX, CD72, AKNA, CCNB1, RGS16, ABCA1, COL4A4, CD3D, EMP3, MMD, FCER1A, PDCD6, HLA-DPA1, BIRC5, CD200, HUNK, CD79B, XPO6, HS2ST1, RPS9, KDM4C, ALCAM, SNURF, TSLP, FUT4, MS4A2, DRC2, FGF18, CCL14, ILDR1, ITGB2, CCL3L3, FABP1, FZR1, DLEU7, NCR2, CNPY4, IGF2, LAMP3, CD3G, RRAGD, TREML4, CCT6B, DOC2B, ABCD1, DYNLL1, DCAF12, PHRF1, TNFSF14, IL5RA, SRA1, GUSB, AHSA1, CNPY3, GLIPR1, F12, DAPK2, C2CD4B, USP9Y, F11R, AMPD2, CRTAM, MAGED1, GBP3, MICA, TIPIN, FGF7, APOL3, OSBPL1A, THBD, DAZAP2, CD22, GNLY, CYBB, INKA2, LST1, BACH2, CD207, DLL4, FYN, TCL1A, TACSTD2, EXOSC9, CCR5, CD36, IGF1, TNFRSF6B, FPR2, HLA-DQA1, DAB1, CD3E, AHNAK, UBD, HTR2B, CEACAM8, CYTH1, MICAL3, HSD11B1, ADAM12, PHLDA1, YBX2, CXCR2, SIGLEC9, GNAI1, NPL, MBP, NUCB2
